Paper: PMC8599287
Source: Rummagene, which extracts columns of genes from supplementary tables. Genes are given as human symbols even where the study used another organism, and not in the table's order.

Column: Data_Sheet_1.DOCX-1-Gene
Caption: px330 using primers specified in, the T7 promoter was introduced to the sgRNA template (**Supplementary Table 3**)  Click here for additional data file
Genes (7): IGF1R CDK1 USP25 PTEN IGF1 CDK4 GAPDH
